Paper: PMC10799112
Source: Rummagene, which extracts columns of genes from supplementary tables. Genes are given as human symbols even where the study used another organism, and not in the table's order.

Column: 10753_2023_Article_1913.nxml-Table_3-Protein
Genes (17): BMP5 CCL1 CCL14 CCL18 CCL27 CD276 CD80 CD9 CSF2 CSF2RB IL17B IL17C IL3RA IL5 NTF4 OCM PDCD1

Column: 10753_2023_1913_MOESM1_ESM.docx-0-Protein
Genes (29): BMP2 BMP7 CCL1 CCL14 CCL15 CCL18 CCL2 CCL27 CCR7 CD28 CD58 CD80 CSF2 CSF2RB CSF3 FGF2 FUT4 GDF2 HLA-DPB1 ICAM1 IFNL2 IL1B IL2 IL25 IL3RA IL5 LEPR TGFB3 VCAM1

Column: 10753_2023_1913_MOESM1_ESM.docx-1-Protein
Genes (30): BMP5 CCL1 CCL14 CCL18 CCL2 CCL20 CCL27 CCR7 CD276 CD37 CD3E CD58 CD80 CD9 CSF1R CSF2 CSF2RB ERBB2 FLT3LG FUT4 GP1BA ICAM1 IL17B IL17C IL25 IL3RA IL5 NTF4 OCM PDCD1

Column: 10753_2023_1913_MOESM1_ESM.docx-2-Protein
Genes (31): BTLA CCL17 CCR7 CD24 CD276 CD37 CD3E CD58 CD6 CD9 CSF1 CSF1R CSF3R CTLA4 CXCL6 CXCR5 DPP4 ERBB2 FLT3 GP1BA IGF1R IL17B IL1R1 IL34 IL5 IL9 LIF PPBP TGFB1 VCAM1 VEGFA

Column: 10753_2023_1913_MOESM3_ESM.xlsx-Sheet1-Protein
Genes (207): ADAM8 ALCAM AREG B3GAT1 BCAM BDNF BMP2 BMP4 BMP5 BMP6 BMP7 BTLA CCL1 CCL11 CCL13 CCL14 CCL15 CCL16 CCL17 CCL18 CCL19 CCL2 CCL20 CCL21 CCL22 CCL23 CCL24 CCL25 CCL26 CCL27 CCL28 CCL3 CCL4 CCL5 CCL7 CCL8 CCR7 CD14 CD177 CD19 CD1A CD2 CD22 CD24 CD244 CD27 CD276 CD28 CD33 CD34 CD36 CD37 CD38 CD3E CD4 CD40LG CD44 CD47 CD48 CD5 CD52 CD53 CD55 CD58 CD59 CD6 CD63 CD69 CD7 CD70 CD72 CD79A CD80 CD81 CD86 CD8A CD9 CD99 CDCP1 CNTF CR1 CR2 CRLF2 CRTAM CSF1 CSF1R CSF2 CSF2RB CSF3 CSF3R CTLA4 CXCL12 CXCL5 CXCL6 CXCL8 CXCL9 CXCR5 CYTL1 DPP4 EPCAM ERBB2 FCER2 FGF2 FLT3 FLT3LG FUT4 GDF15 GDF2 GP1BA GRN GYPA HGF HLA-DPB1 HMGB1 ICAM1 ICAM3 ICOS IFNA1 IFNG IFNL1 IFNL2 IFNL3 IGF1 IGF1R IGF2R IL10 IL12B IL13 IL15 IL16 IL17A IL17B IL17C IL17F IL18 IL19 IL1A IL1B IL1R1 IL1R2 IL2 IL20 IL22 IL23A IL25 IL27 IL2RA IL2RB IL3 IL31 IL32 IL33 IL34 IL36G IL37 IL3RA IL4 IL5 IL6 IL6R IL7 IL9 INHBA JAG1 KIT LAG3 LAMP1 LAT2 LEPR LIF LTA LY75 MIF MUC1 NAMPT NCAM1 NRG1 NRP1 NTF4 OCM PDCD1 PECAM1 PLAUR PPBP PROCR PRTN3 SDC1 SELL SLC26A3 TEK TF TFRC TGFB1 TGFB2 TGFB3 TGM2 TIMP1 TLR2 TLR3 TNF TP53 TREM1 TSLP VCAM1 VEGFA VEGFC XCL1
